Paper: PMC10362506
Source: Rummagene, which extracts columns of genes from supplementary tables. Genes are given as human symbols even where the study used another organism, and not in the table's order.

Column: mmc4.xlsx-Epi_vs_Mes-Table_S3_
Caption: also less reported ones such as SULF1, CRIP1, AQP1, and C3 (Figure 3A and **Table S3**)  Table S3. Differentially expressed genes between epithelial and mesenchymal populations
Genes (834): A2M, AAMDC, ABCA12, ABCA5, ABHD4, ADA2, ADAM15, ADAMTS3, ADAMTS9, ADCYAP1, ADGRD1, ADGRG6, ADIRF, ADSL, AFAP1L1, AFDN, AGRN, AGTR1, AHNAK2, AIG1, AJUBA, AK4, ALAD, ALCAM, ALDH1A2, ALDH3A2, ALDH3B1, AMHR2, AMOTL2, ANKH, ANKRD9, ANKS1B, ANO5, ANXA11, ANXA2, ANXA3, AP1G2, AP1M2, APLP1, APLP2, APOBEC3C, AQP1, ARFGEF3, ARHGAP18, ARHGAP22, ARHGAP23, ARHGAP28, ARHGAP32, ARHGAP44, ARHGEF26, ARL4C, ARL4D, ARL6IP5, ARSD, ASAH1, ASCC2, ASPH, ASS1, ATIC, ATP11A, ATP13A2, ATP13A3, ATP1A1, ATP2B4, ATP6V0E2, ATP6V1A, ATP6V1D, ATP7B, AXIN2, B2M, B3GNT2, B3GNT7, BAIAP2, BBS1, BCAM, BCAR1, BCAT2, BCHE, BCL2L11, BCO2, BCR, BDKRB1, BDNF, BEX1, BEX2, BEX4, BHLHE40, BHLHE41, BICDL1, BIRC3, BLTP3A, BMP3, BMP4, BNC1, BNC2, BNIP3, BOK, BSG, BST1, C14orf132, C19orf33, C1GALT1, C1QL1, C1QTNF1, C1RL, C1S, C1orf198, C2, C3, CA12, CA9, CACHD1, CALB2, CALCOCO1, CANX, CAP2, CAPG, CAPN2, CAPN6, CARHSP1, CARNS1, CAST, CAV1, CAV2, CAVIN2, CBLN2, CBS, CCDC6, CCDC80, CCDC85C, CCL21, CCL4, CCNYL1, CD151, CD200, CD320, CD47, CD9, CD93, CDC42EP3, CDH1, CDH3, CDH5, CDH6, CDK2AP2, CDON, CDS1, CELSR1, CENATAC, CEP170B, CES4A, CFB, CFC1, CFH, CFI, CGN, CHAC1, CHP1, CLDN1, CLDN15, CLIC3, CLIC5, CLTB, CLU, CMYA5, CNNM3, COBL, COBLL1, COL11A1, COL18A1, COL26A1, COL2A1, COL4A5, COL4A6, COL8A1, COL8A2, COL9A3, COLEC12, CPA4, CPB1, CPE, CPLANE1, CPNE2, CPNE5, CRACDL, CREG1, CRELD1, CRIM1, CRIP1, CRIP2, CRLS1, CRYAB, CSDC2, CSF1, CTIF, CTSD, CTSF, CTSH, CTXN1, CUX1, CWF19L1, CXADR, CXCL14, CXCL8, CYB5D1, CYBRD1, CYP26B1, CYP4B1, CYP4X1, CYSTM1, DAB2, DAG1, DAPK1, DDR1, DDX10, DGLUCY, DHCR24, DHCR7, DHRS1, DHRS3, DHX33, DISP1, DLGAP2, DMKN, DNAAF3, DNALI1, DNM2, DNPH1, DOCK11, DOCK9, DPP4, DPP6, DRC11, DSC2, DSG2, DSP, DTNA, ECHDC2, ECRG4, ECSCR, EDEM2, EFEMP1, EFHD2, EFNA1, EFNA5, EFNB2, EFNB3, EHD4, EIF2AK1, ELAVL2, ELF4, ELMO1, EMCN, EML3, ENO1, ENOSF1, ENPP4, EPAS1, EPB41L5, EPCIP, EPHA4, EPHB6, ERBB4, ERG28, ERMP1, ESYT1, ETS2, EXTL3, EZR, FABP4, FABP5, FAM107B, FAM110C, FAM162A, FAM167A, FAT1, FBP1, FGF9, FGFR2, FGFRL1, FLNB, FLOT2, FLRT2, FLRT3, FLT1, FMO1, FOSL2, FOXC1, FRAS1, FRMD4B, FRY, FUCA1, FXYD5, FXYD7, FYB2, FZD6, GABRB2, GAS1, GAS6, GATA3, GATA5, GCA, GCLC, GFOD1, GFPT2, GIT1, GJA1, GKAP1, GLS, GMPR, GOLGA8B, GPI, GPM6A, GPNMB, GPRC5A, GPRC5C, GPX1, GRB7, GRK3, GSDME, GSTM3, GSTT1, HACD1, HAS1, HBA2, HCFC1R1, HDGF, HEG1, HIF1A, HINT1, HINT3, HLA-A, HLA-B, HLA-C, HMCES, HMCN1, HMGA1, HOOK1, HOXC4, HPCAL1, HPS1, HS3ST1, HS6ST3, HSPA2, HTRA1, ID4, IER3, IFI27, IFITM1, IFITM2, IFT22, IGBP1, IGFBP4, IGFBP5, IGSF9, IL16, IL18, IL1RAP, IL6ST, INMT, IQGAP1, ISYNA1, ITGA3, ITGA6, ITGB4, ITGB8, ITLN1, ITPR2, IVD, JUP, KANK3, KANK4, KAZN, KCNA4, KCNC4, KCNMA1, KCTD2, KDR, KIAA1217, KIF13A, KLF5, KLHL31, KLK10, KLK11, KLK5, KLK7, KRT18, KRT19, KRT5, KRT7, KRT8, KTN1, LAMA3, LAMA5, LAMB3, LAMC2, LANCL1, LDOC1, LEPR, LEPROTL1, LGALS3, LGALS3BP, LGALS8, LIF, LMO3, LMO4, LONRF2, LPAR5, LPL, LRATD2, LRP10, LRP11, LRP2, LRRC1, LRRC61, LRRN4, LRRTM1, LSR, LTA4H, LXN, LY6E, LY6H, LYNX1, MAF, MAL2, MALT1, MAOA, MAP3K8, MAP6, MARCHF1, MBNL3, MCTP2, MCUB, MDGA1, MEDAG, MEGF6, MGARP, MGAT4A, MGLL, MGST1, MICAL3, MLLT1, MME, MMP24, MMP28, MMRN1, MPP7, MSLN, MT1E, MT1F, MT2A, MTUS1, MUC16, MUS81, MVP, MX1, MYCN, MYCT1, MYEF2, MYH7, MYH9, MYL9, MYLK3, MYO1D, MYO5B, MYO5C, MYRF, NACC2, NALF1, NAV2, NAXE, NBEAL2, NDFIP2, NDRG1, NECAB1, NECTIN2, NEDD4L, NEK7, NELL2, NEO1, NFATC2, NFE2L2, NHERF1, NHSL3, NIPAL3, NIPSNAP1, NKX3-1, NLN, NMI, NMU, NOS1AP, NPC2, NPHS1, NPNT, NPR1, NPR3, NPY, NRARP, NRBP2, NRP2, NSG1, NT5DC1, NTNG1, NXPH2, OBSL1, OCIAD2, ODC1, OLA1, OPTN, OXTR, P4HTM, PAK4, PALS1, PAN2, PAPLN, PAPSS1, PARD6B, PARP14, PATJ, PAWR, PBXIP1, PCDH20, PCGF5, PCLO, PCMTD2, PCP4, PDE5A, PDE7B, PDE8B, PDGFB, PDGFC, PDGFRL, PDK1, PDLIM1, PDLIM4, PDLIM5, PDPN, PDZD2, PDZK1IP1, PECAM1, PEPD, PERP, PGM1, PHGDH, PHKB, PHLPP2, PHYHIP, PIEZO2, PIGS, PIM3, PKHD1L1, PLA2G12A, PLA2G2A, PLA2G6, PLEC, PLEK2, PLEKHA1, PLEKHB1, PLEKHG3, PLEKHH2, PLLP, PLOD2, PLP2, PLVAP, PLXNA2, PLXNB1, PNMA8A, PNOC, PODN, PODXL, POLE4, PPIF, PPL, PPM1H, PPP1R13L, PPP1R9A, PPP2R5A, PRAG1, PRDX2, PRDX5, PRG4, PRKCI, PROCR, PROX1, PRR15, PRR5, PRSS23, PSD4, PSME1, PTGDS, PTGIS, PTGS1, PTK2B, PTPRB, PTPRF, PTPRK, PTPRQ, PTPRZ1, PTTG1IP, PVR, PWWP2A, PWWP3B, PYCARD, PYGL, RAB11FIP1, RABGAP1L, RAC2, RAET1E, RALGAPA2, RAPGEF5, RARRES1, RARRES2, RASGRP3, RASSF3, RASSF7, RBM47, RBP1, RDH10, REC8, REEP1, RELL1, RELN, RERG, RESF1, RETREG1, RGS5, RHOD, RHPN2, RIN2, RIPOR2, RNASET2, RNF38, RNF8, RNH1, RNPEP, ROR1, RPS6KA2, RSPO1, RSRP1, RTN1, RTN3, S100A10, S100A16, S1PR1, SAMD12, SARAF, SAT1, SBK1, SBNO2, SBSPON, SCAI, SCARB1, SCG5, SCN2A, SCN3B, SCO1, SCUBE2, SDC4, SEC11C, SEC14L1, SECTM1, SELENBP1, SEMA3A, SEMA3B, SEMA3C, SEMA3F, SEMA6D, SEZ6L2, SFRP2, SFRP5, SGIP1, SGK1, SH2D4A, SH3BP4, SH3GLB2, SH3TC2, SHB, SHTN1, SINHCAF, SIPA1L1, SIPA1L2, SIRPA, SLC16A1, SLC16A7, SLC25A23, SLC25A29, SLC2A1, SLC33A1, SLC34A2, SLC38A1, SLC39A10, SLC39A8, SLC44A2, SLC48A1, SLC4A2, SLC4A4, SLC7A4, SLC8A1, SLCO3A1, SLIT3, SLITRK2, SLITRK4, SLITRK5, SLITRK6, SLK, SLPI, SMOC2, SMPD3, SMPDL3B, SMTNL2, SNCA, SNCG, SORT1, SOX6, SPECC1, SPEG, SPINT1, SPINT2, SPOCK2, SPRR2F, SQLE, SRGAP3, SRGN, ST3GAL1, ST3GAL5, ST6GAL1, STK24, STK26, STK36, STN1, STRBP, STX11, STXBP2, SULF1, SULF2, SUSD3, SYNE1, SYT4, TAPBP, TAPBPL, TBX18, TCAIM, TCEAL2, TCEAL3, TECRL, TEK, TES, TFE3, TFPI2, TFRC, TGFB2, TGFB3, TGM1, TGM2, THBD, THSD4, TIE1, TIMP3, TINAGL1, TJP2, TLL1, TM4SF1, TM7SF3, TMED5, TMEM106B, TMEM123, TMEM132A, TMEM141, TMEM14B, TMEM151A, TMEM176A, TMEM176B, TMEM179B, TMEM256, TMEM88, TMEM98, TMOD1, TMT1A, TNFRSF8, TNFSF14, TNNI1, TNNI3, TNNT1, TNS3, TOB1, TOR1AIP2, TPD52L1, TPM1, TPP1, TRABD2B, TRAF5, TRANK1, TRIM25, TRIM58, TRNP1, TSC22D1, TSPAN15, TSPAN3, TSPAN7, TSPO, TST, TUFT1, TXNRD1, UBE2L6, UCHL1, UCP2, UPK1B, UPK3B, USP13, USP25, UTRN, VASN, VPS13A, VSIR, VWA5A, VWF, WASF1, WASF3, WDR54, WDR6, WNT2B, WT1, WWC1, WWC2, ZBED11, ZBTB7C, ZC3H12A, ZDHHC14, ZNF219, ZNF395, ZNF641, ZNF664, ZNRF3, ZSCAN30

Column: mmc4.xlsx-Mes_vs_Epi-Unnamed_0
Caption: also less reported ones such as SULF1, CRIP1, AQP1, and C3 (Figure 3A and **Table S3**)  Table S3. Differentially expressed genes between epithelial and mesenchymal populations
Genes (456): ABCA6, ABCA8, ABCA9, ABI3BP, ACTA2, ACVRL1, ADAM12, ADAM19, ADAMTS1, ADAMTS14, ADAMTS19, ADAMTS2, ADAMTS4, ADAMTS7, ADCY1, ADD3, ADGRA2, AGTR2, AKAP12, AMOT, AMPH, ANGPTL1, ANGPTL2, APCDD1, APOD, APOE, ARF6, ARHGAP21, ARHGAP24, ARHGEF40, ARK2C, ASPN, AUTS2, BCL2, BGN, BIN1, BNIP3L, BTBD3, BZW2, C11orf24, C11orf96, C17orf58, C1QTNF2, C1QTNF7, C7, CABLES1, CACNA1A, CACNA1G, CALM1, CAPN5, CCDC102B, CCDC34, CCDC88A, CCN4, CCND1, CCS, CD248, CD34, CD63, CDC42EP5, CDC7, CDO1, CDR2, CERCAM, CHST14, CHST2, CILP, CKB, CLEC11A, CLEC3B, CMKLR1, CMTM3, CNN3, CNRIP1, CNTFR, CNTNAP2, COL12A1, COL15A1, COL16A1, COL1A1, COL1A2, COL21A1, COL24A1, COL3A1, COL4A1, COL4A2, COL5A1, COL5A2, COL5A3, COL6A2, COL6A3, COL6A6, COL9A1, COLEC11, COLGALT2, COX7A1, CRABP2, CREB3L1, CREB5, CRISPLD2, CSPG4, CTBP2, CTHRC1, CXCL12, CYGB, CYP27C1, DACT1, DACT2, DACT3, DBN1, DCC, DCHS1, DCLK2, DCN, DENND2A, DLK1, DMD, DNAJB1, DNM1, DPT, DPYSL2, DPYSL3, DSEL, DUSP7, EBF1, EBF2, EBF3, ECM1, EDNRA, EFS, EGR1, EGR2, EMILIN1, ENAH, EPB41L2, EPB41L3, EPHA3, ETV1, EVA1B, F2R, FAIM2, FAM171A1, FAM20C, FAT4, FBLN1, FBLN2, FBLN5, FBLN7, FBN1, FBN2, FGD5, FGFR1, FIBIN, FILIP1L, FKBP7, FMNL2, FN1, FNDC1, FNDC5, FOXP2, FREM1, FRMD4A, FRMD6, FRZB, FSTL1, FXYD6, FZD2, FZD4, GADD45G, GALNT17, GAS7, GASK1B, GBP4, GDF6, GFRA1, GLIPR2, GNG2, GPC3, GPC6, GPR153, GPR162, GPRASP1, GPX7, GRIN2D, GSN, H2AJ, HAS2, HEYL, HIC1, HIF3A, HSPA12B, HSPA1A, HSPB6, HTRA3, IGDCC4, IGF1, IGF2, IGFBP3, IGFBP7, IL17D, IL17RD, IL32, IL33, IL4R, INAFM1, IRF1, IRS1, ISLR, ITGA11, ITIH5, ITM2A, ITPRIPL2, JAM3, JUNB, KANK2, KCNAB1, KCNMB4, KCNQ2, KCTD12, KIAA1755, KIT, KLF12, KLF2, LAMA2, LAMA4, LAMB1, LAMC1, LAMC3, LGALS1, LGR4, LHFPL2, LHFPL6, LIFR, LMF1, LOXL1, LOXL2, LPAR4, LPCAT2, LRP1, LRRC17, LRRC32, LRRN3, LRRN4CL, LTBP1, LTBP2, LTBP4, LZTS3, MAP1A, MARCKS, MATN2, MDK, MEX3A, MFAP4, MFAP5, MGAT5, MLXIP, MMP16, MMP2, MOXD1, MRC2, MSC, MXRA5, MXRA8, NAV3, NCALD, NCAM1, NCOA1, NDRG2, NEGR1, NES, NGFR, NID1, NKAIN4, NKD2, NOTCH3, NOVA1, NR3C1, NR4A1, NRK, NRXN2, NTF3, NTRK2, NUPR1, OAF, OGN, OLFML2B, OLFML3, OMD, PAG1, PAGR1, PALLD, PAMR1, PCDH18, PCDH7, PCOLCE, PCSK6, PDE10A, PDGFRA, PDLIM3, PDLIM7, PDZRN3, PEAR1, PEG10, PEG3, PENK, PHLDA1, PI16, PID1, PJA1, PKDCC, PKNOX2, PLAC9, PLAG1, PLAGL1, PLAU, PLBD1, PLEKHA5, PLP1, PLPP3, PLXDC1, PPFIA2, PRDX4, PRELP, PRICKLE2, PRRT2, PRRX1, PSAT1, PSD3, PTN, PTPRD, PXDN, PXDNL, RAB23, RAB27B, RAB3IL1, RAB8B, RAI14, RAP1B, RAP2A, RAPH1, RASSF2, RBMS3, RCBTB2, RCN3, RFTN2, RGMB, RGS4, RHOBTB3, RHOJ, RNF24, ROBO1, RORA, RRBP1, RUFY3, RUNX1T1, S1PR2, SCARA5, SCN7A, SCRG1, SDC3, SDK2, SELENOM, SEMA5B, SEPTIN11, SEPTIN6, SEPTIN8, SERPINE2, SERPINF1, SETD7, SFRP1, SGCD, SGCE, SH3PXD2A, SH3PXD2B, SHISA2, SLC16A2, SLC22A3, SLC7A2, SMAD1, SMTN, SNAI2, SOBP, SOD3, SOX8, SOX9, SPARCL1, SPOCK1, SPON1, SPON2, SPRED2, SPRY2, SPRY4, SRGAP1, SRPX, SRPX2, ST3GAL4, ST8SIA1, STARD9, SURF4, SVEP1, SVIL, SYNPO, SYNPO2, SYT11, TAGLN, TANC2, TCF21, TCF4, TCF7L1, TENM4, TENT5A, TFPI, TGFB1I1, TGFBI, TGFBR3, THBS1, THBS2, THY1, TIMP2, TLL2, TMEFF2, TMEM119, TMOD2, TNC, TNFAIP6, TP53I11, TRIB2, TRIL, TRIM8, TRIO, TRPS1, TSC22D3, TSHZ2, TSPAN11, TSPAN5, TTYH1, TTYH2, TTYH3, TUBA1A, TUBB6, UGDH, UNC5C, VASH1, VASH2, VCAN, VCL, VIM, VSTM4, WIPI1, ZCCHC24, ZEB1, ZEB2, ZFP36, ZNF385A, ZNF469, ZNF503

Column: mmc5.xlsx-Overlapping_genes-Overlapping_genes_in_module_5_and_DEGs_from_EAC3_
Caption: largely overlapped with DEGs (fc > 2) from EAC3 (87 out of 93 genes) (**Table S4**)  Table S4. Overlapping genes in module 5 and DEGs from EAC3
Genes (87): ALDH1A2, ANXA2, APLP2, AQP1, B3GNT7, BICDL1, BNC1, C1GALT1, C2, C3, CALB2, CALCOCO1, CARNS1, CCDC80, CDK2AP2, CDON, CFB, CFI, CHP1, CLDN1, CLDN15, CLIC3, CLU, COL11A1, COL4A5, CPA4, CRIP1, CRYAB, CTXN1, CXADR, CXCL14, CYBRD1, DSP, EFNB3, ELF4, EPHB6, EZR, FBP1, FGFRL1, GCA, GFPT2, HLA-C, HPCAL1, ITGA3, ITLN1, KRT19, KRT5, KRT7, KRT8, LAMA5, LAMB3, LRATD2, LRRTM1, MAF, MAL2, MMP28, MSLN, MYRF, NMU, NPC2, NSG1, PDPN, PKHD1L1, PLA2G2A, PNOC, PRG4, PTK2B, PTPRF, RDH10, REC8, REEP1, SBSPON, SCN3B, SELENBP1, SH3BP4, SLC44A2, SLPI, SPOCK2, SPRR2F, ST3GAL1, SULF1, SYT4, TLL1, TMEM176B, UCHL1, UPK1B, UPK3B

Column: mmc5.xlsx-Overlapping_genes-Unnamed_1
Caption: largely overlapped with DEGs (fc > 2) from EAC3 (87 out of 93 genes) (**Table S4**)  Table S4. Overlapping genes in module 5 and DEGs from EAC3
Genes (93): ALDH1A2, ANXA2, APLP2, AQP1, B3GNT7, BICDL1, BNC1, C1GALT1, C2, C3, CALB2, CALCOCO1, CARNS1, CCDC80, CDK2AP2, CDON, CFB, CFI, CHP1, CLDN1, CLDN15, CLIC3, CLU, COL11A1, COL4A5, CPA4, CPLANE1, CRIP1, CRYAB, CTXN1, CXADR, CXCL14, CYBRD1, DSP, EFNB3, ELF4, EPHB6, EZR, FBP1, FGFRL1, GCA, GFPT2, HLA-C, HPCAL1, IL1R1, ITGA3, ITLN1, KRT19, KRT5, KRT7, KRT8, LAMA5, LAMB3, LRATD2, LRRTM1, MAF, MAL2, MMP28, MSLN, MYRF, NMU, NPC2, NSG1, PDPN, PKHD1L1, PLA2G2A, PNOC, PRG4, PSAP, PTK2B, PTPRF, RDH10, REC8, REEP1, RPS15, SBSPON, SCN3B, SELENBP1, SH3BP4, SLC44A2, SLPI, SPOCK2, SPRR2F, ST3GAL1, SULF1, SYT4, TLL1, TMEM176B, TPI1, UCHL1, UPK1B, UPK3B, UQCRQ

Column: mmc5.xlsx-Overlapping_genes-Unnamed_2
Caption: largely overlapped with DEGs (fc > 2) from EAC3 (87 out of 93 genes) (**Table S4**)  Table S4. Overlapping genes in module 5 and DEGs from EAC3
Genes (6): CPLANE1, IL1R1, PSAP, RPS15, TPI1, UQCRQ
